Paper: PMC12628991
Source: Rummagene, which extracts columns of genes from supplementary tables. Genes are given as human symbols even where the study used another organism, and not in the table's order.

Column: 12920_2025_2251_MOESM1_ESM.docx-1-Gene_s
Genes (6): DMD, KDM4A, RGS12, SLC29A3, SYNE1, UNC80

Column: 12920_2025_2251_MOESM1_ESM.docx-11-Gene_s
Genes (6): CYBA, HMCN2, LIMCH1, NID1, PHC1, TMPRSS3

Column: 12920_2025_2251_MOESM1_ESM.docx-12-Gene_Symbol
Genes (8): CEL, CYP11B1, HBA1, HBA2, RBMX, SBDS, TUBB2A, TUBB2B

Column: 12920_2025_2251_MOESM1_ESM.docx-13-Gene_s
Genes (6): CEL, CYP11B1, RBMX, SBDS, TUBB2A, TUBB2B

Column: 12920_2025_2251_MOESM1_ESM.docx-16-Amplicon_ID
Genes (5): PPIG, RBMX, SCN2A, TUBB2A, TUBB2B

Column: 12920_2025_2251_MOESM1_ESM.docx-16-Gene_s
Genes (5): CYP11B1, RBMX, SBDS, TUBB2A, TUBB2B
